Paper: PMC3901342 (part 2 of 3)
Source: Rummagene, which extracts columns of genes from supplementary tables. Genes are given as human symbols even where the study used another organism, and not in the table's order.

Column: 1471-2164-15-47-S7.xls-miR-29b-Target_gene
Genes (154): CELF6, PAG1, TMEM229B, UBTF, SS18L1, PTPN1, BACE1, BCL11A, NREP, BLMH, LCORL, SMIM21, TAF11, BCL11B, ZBTB5, BAHD1, COL3A1, TIAM1, ARRDC4, COL4A6, SLC16A2, COL7A1, KCNJ12, SHROOM2, MGAT4A, IMPDH1, RAB40C, STK38L, GRPEL2, ADAMTS9, ROBO1, TFAP2C, PPIC, COL15A1, VIPAS39, MAFB, LRP6, BCORL1, DYNLT1, GNG12, SH3PXD2A, COL4A1, CSGALNACT2, TNRC6B, SLC24A4, PEAK1, RAB6B, NFIB, VPS37C, AMMECR1L, BMF, SLC25A22, RNF169, NAA40, PKNOX2, UNKL, TRAFD1, RFX7, LAMC1, FBXW9, HNRNPF, SCHIP1, MCMBP, PRRC2C, ELN, ADAMTS7, MAP2K6, RNF122, U2SURP, CNOT8, FRAS1, GPX7, CACNG4, GNA13, SERPINH1, XKR6, ZCCHC17, ARK2C, KDM5B, KIAA1549L, ADAMTS18, NEBL, ZNF609, COL4A5, RERE, ADAM12, ZIC5, HPCAL4, FCHSD1, ZBTB47, ZFP36, COL2A1, BCL9L, CYCS, NAV1, SOX12, CCDC28B, PAIP2, PROSER1, YWHAE, SLC22A7, CNR1, PXYLP1, ITGA6, PPP1R3D, THSD4, ZBTB40, CBX6, CEP68, AQP4, PI15, HDAC4, RHOBTB1, SCML2, ENTPD7, VCL, FAM53C, INA, HBP1, FAXC, DLGAP2, EPC1, SP1, HMCN1, PLEKHA1, MFAP2, GPR85, ZFP91, ADAMTS6, TMEM169, PRR3, CAMK1D, ERP44, NKRF, ZFP36L1, ADAMTS17, RARB, HAPSTR1, CLEC2L, NEXMIF, FOXO3, ZHX3, EML5, REPS2, C1QTNF6, CAV2, SHROOM4, CACFD1, EPHA10, PER3, CAMK2G, RIT1, HAS3, NCKAP5L

Column: 1471-2164-15-47-S7.xls-miR-30c-1-Target_gene
Genes (32): CCNT2, HOXB8, ZBTB41, MTTP, AHNAK, ADGRA3, MIA3, RAB7A, MLXIP, TNRC6B, NOTCH1, ZBTB44, PDE5A, KIAA0408, TMOD2, RARG, S100PBP, ARL6IP6, ZCCHC14, RAD23B, MAT2A, R3HDM1, ADRA2A, CRACD, GIGYF1, RNF169, EPDR1, MICAL1, CELF3, TWF1, MARK1, ARL15

Column: 1471-2164-15-47-S7.xls-miR-142-5p-Target_gene
Genes (525): CIC, TRIP10, ARHGEF12, DMD, CRY2, FCHO2, NFAT5, ZFAND3, GIT2, TRIM3, TIAM1, TFAP2B, MASTL, OSR1, HMGCS1, GNPDA2, ST8SIA2, TMEM245, POLR1F, ZNF275, ZBTB7A, CTSA, ACADSB, ACIN1, ZNF512B, SUN1, KLF11, FAM219B, ARID1B, TVP23B, HSPA8, MYO1C, FZD7, SHC4, MYO10, ZBTB38, ZFPL1, PTPRB, NEDD4L, GLCE, BNIP3, PAIP1, JARID2, BHLHE41, FGF7, HECA, ETV1, ARL4A, AKAP11, ONECUT2, STK38L, MAP9, SFXN1, FAM107B, SIX4, TMOD1, ITGAV, RGMA, RANBP2, HDLBP, HOXB2, DLG1, OTX2, MPPED2, ZBTB47, LTAP1, MED28, MED12L, ZNF777, FLRT2, TUT4, STAG1, RHOA, ZNF148, RORA, CAST, MIER3, CD69, BECN1, SGMS1, GAS7, BCLAF3, KRIT1, RB1CC1, IKZF2, HS2ST1, GCC2, TCF7L1, PAPPA, SYNJ1, MAL, SPEN, CDON, EYA4, IRF9, PRKCA, ZFP36, LMX1A, MRTFB, SAMD12, RPS6KA5, FAM162B, SNX16, GPR132, CDYL, FSTL4, BOD1L1, SLC22A3, TMEM38B, RBBP6, AFF4, KCNK1, SORBS1, ITGB8, UBE4A, FEM1C, DIP2B, DLX3, DIAPH3, NUDT22, ULK1, UBE3C, ACKR3, SSH2, BTBD10, CAPN7, FAM120C, SPTBN1, VCL, C8orf34, ZBTB8A, DORIP1, SLC30A7, REV3L, CILK1, TPPP, ELAVL2, CNEP1R1, ADGRB3, RHOT1, HAS3, SLC6A6, JAK1, DSTYK, CDK17, APPL1, MINDY2, TANC1, CCND1, LRP1B, PIK3CD, CCDC92, FGD4, SPOCK2, MEX3A, RHOC, ZBTB37, SH2D1A, CELF5, TRIOBP, RCN2, ZFYVE26, ANKIB1, RNF128, FGD5, STK38, DIAPH2, RUNX1T1, ARHGAP35, EGR3, SLC1A2, NSG1, QSER1, MYO1D, API5, KITLG, TOR1A, SLC7A11, ABCD2, TIFAB, POU3F1, PLAGL2, BNIP2, FOXJ2, ACTN4, PTEN, ATG16L1, ADGRL3, KLF10, MTERF4, RPS6KA4, TET2, SOX5, RYBP, S1PR1, SUPT20H, SH3RF3, STC1, BTBD1, CCNT2, FOXP1, EXOC5, MTMR2, PRP4K, DHX35, BTBD7, CUL4A, PPEF2, VPS54, MSH6, FBXO21, OTUD3, HDAC4, SLC12A5, FBXL3, PPP3CA, MBD5, ACTC1, SPRY3, GULP1, SLC17A7, SCOC, MAML1, SENP5, PDGFRA, GEMIN8, CAMTA1, NEXMIF, TOX2, ALCAM, RSPO1, TNS1, CIBAR1, MGAT4B, STAU1, CPSF6, PIGW, SERBP1, RC3H1, BET1, ABCA1, TSPAN14, CAV2, PLSCR4, ZBTB1, CEP128, PTPRE, ST6GALNAC6, SETD2, TBC1D8B, GRSF1, SLC71A1, DYNLT1, DNMT1, HERC3, MYCN, CLCN5, SPCS2, MED17, NTRK3, CPEB2, SYT6, KBTBD12, ATP1B1, PIP4K2C, RIC8B, SLC23A2, CELSR1, GLS, LUZP2, DDIAS, RERG, TP53INP1, XIAP, OTUD4, DLG2, POPDC1, YAF2, CAPN15, UBE2Z, BAMBI, ATXN1, MMS22L, DCAF5, TMEM108, ZFPM2, SPSB1, JCAD, ZC3H12C, RAB22A, ATP2B4, SERP1, VMP1, GARRE1, PREX1, LHFPL3, BRD1, KPNA4, SH3TC2, TCF12, SREBF1, CBX3, MBIP, RIMS1, C2CD2, RNF180, SOX11, APBB3, CREBRF, RFFL, LCORL, PIK3C2A, XYLT1, PLXND1, ZCCHC14, NCOA3, GPATCH8, THAP2, BCL11A, FAM168A, IGF2BP3, SNX6, CDC37L1, HNRNPH3, USP46, PBRM1, BLCAP, PCLO, DNAL1, CDK5, CERS6, ASCL1, ELAVL4, IRF2BP1, CCNK, KLHL14, MTMR10, IER5L, SETD3, ADAMTS5, NPAT, RWDD2A, FBXO30, CXCL14, KIT, DUSP2, EPAS1, RBSN, U2SURP, SLC4A4, H3-3A, CIT, ROBO1, GOPC, C21orf91, MMP24, TANC2, VANGL1, BNC2, SORT1, ARID1A, TMTC1, JPT1, ALG9, FBXO38, RANGRF, UGDH, TMF1, UBE2E3, FAT3, CABP7, EMC4, ADAMTS1, TGFBR2, FMR1, RAPGEF1, PCDH19, JMJD1C, RPS6KA3, ARHGEF6, ZNF831, MAFF, MTX3, SMCHD1, CEP97, VGLL3, COG3, ISM2, NPAS4, SOWAHC, TCF4, RNF125, LRP2, ATP13A3, DIPK2A, CHIC1, ABCC5, DNAJC25, TSC22D2, SUB1, DEK, HMGCLL1, DCAF12, SMAD4, ZFHX4, FIGN, BACE1, FNIP1, NSRP1, SURF4, SRF, MEX3D, RBM24, CYP26B1, SGTB, ARK2C, MGLL, KCNE3, SP2, CUL4B, MYF5, TAFA1, GPR6, RPP14, ZBTB34, HIPK2, SLC30A4, ANKRD29, MAF, AHR, LDB2, HECW2, PCGF3, KICS2, TBC1D9, MAT2B, SIVA1, ST6GALNAC3, DERL2, RNH1, CHRM2, ATXN7L2, SMURF1, MED14, NETO2, CMIP, RSF1, ENPP5, PRDM8, SACS, CWC25, STK11, MYT1L, CAPRIN2, PBX3, PTPN4, WDR26, VGLL4, EEF2K, UNKL, BAZ2A, MOB3C, RHOBTB1, RAB11FIP5, IGF1, STK35, APLN, TMEM54, ZNF770, CPEB3, BRPF3, ALS2, SLC2A13, RERE, HIPK1, CSMD3, SELENOT, SYT7, CALN1, BZW1, NADK2, TRPC4AP, FAM91A1, ANKRD12, ARAP2, PRNP, EGLN3, PDLIM5, EPN2, PFKP, UBR1, RAB6B, DNAJC7, CAMK2A, BMP2, TRPC1, PRPF40A, MAGI2, SETD1A, SOCS1, ARPP19, DRD1, SMAD2, ZFP3, DIO2, SNTB2, RETREG2, SLC36A1, USP10, ATG2B, PLEKHA3, MCL1, EFCAB14, RGMB, ABCG4, SPAG9, CNTNAP2, NPC1, PLXNA2, UBL3, MZT1, HSDL1, RAP1A, LRP12, RABGAP1

Column: 1471-2164-15-47-S8.pdf-0-ACC
Caption: putative target genes and their involvement in signaling pathways are shown in Additional file **8**  Additional file 8Target genes of miRNAs participating in the signaling pathway found via DAVID KEGG analysis (GnRH SIGNALING PATHWAY; WNT SIGNALING PATHWAY; TGF-β SIGNALING PATHWAY; INSULIN SIGNALING PATHWAY)  Click here for file
Genes (5): FAS, GK, G6PC1, PHKA2, PCK2

Column: 1471-2164-15-47-S6.xls-miR-199b-Target_gene
Caption: To better understand the biological function of the 19 up-regulated and 1**6**  Additional file 6The predicted target genes of 19 up-regulated microRNAs in the castrated male pigs compared to intact ones  Click here for file
Genes (68): CNN1, AUTS2, UBL3, USP46, HOXB6, RAB21, UBAP1, CRYBG3, MIER3, ARHGAP21, STK4, ZNF700, DENND6A, HDLBP, GLIPR1, USF3, CCNL1, LARGE1, KCNU1, GPATCH8, NUP58, ATXN7, DYNC2LI1, TENM4, ZNF776, R3HDM2, ZNF563, WNT2, PAQR9, TANC2, GRK3, SRGAP3, APMAP, ADGRA2, ITCH, PARP12, UBE2Q1, POMGNT1, WNK3, ACVR1B, PLXNA2, PPP1R12A, HEXIM1, TBC1D14, MTMR3, SRRM4, YPEL1, ERLIN1, SLC35E4, SULF1, TRPM4, TMEM245, NSG1, SRRM1, ATXN7L1, ROCK1, JAG1, CCDC120, P3H2, C1GALT1, RGS10, IPO8, JUNB, RORB, ITGA4, DEPDC1B, TM9SF3, DDX6

Column: 1471-2164-15-47-S6.xls-miR-10a-Target_gene
Genes (144): SNX4, TRIM2, CTDSPL, MYT1L, IPO8, RNF186, ARSJ, SMAD2, NR5A2, PALM2AKAP2, HOXB3, HNRNPD, ZNF706, KCNA6, LGALSL, WNK3, MAPKBP1, MCMBP, FBXO30, JCAD, PRRT3, CRK, ITGB8, MAP4K4, SRSF1, LHFPL4, MBD2, IGSF1, SSX2IP, ZMYND11, RAP2A, MTSS2, AGPAT3, HOXA3, MAPRE1, JARID2, USP46, BAZ1B, DLGAP2, ASXL1, GATA6, UBXN7, AAK1, TPM4, DPF2, BACH2, SCARB2, BCL2L11, SOBP, MDGA2, FNBP1L, RASL10B, CLCN5, KLC2, BEND3, STARD13, SERPINE1, IL1RAPL1, MYCBP, WWC2, SMAP1, CEP350, BAZ2B, NONO, EPHA2, TENM2, EBF2, SMCR8, XRN1, BCL6, KCTD16, TXLNB, PURB, NFASC, BTRC, CNOT6, GALNT1, CHL1, NFAT5, TMEM167B, HOXD10, FRS2, RPRD1A, ANKRD12, TENT4B, ELOVL2, CAMK2G, RNF180, CELF6, DVL3, TMEM170B, GABRB2, CRLF3, ESRRG, CSMD1, UBE2I, SLC25A1, BDNF, TFAP2C, NAV1, NEDD4, PDE4A, WASHC2C, ST8SIA1, USP25, ERI3, EPHA8, CTNNBIP1, ANKFY1, KL, ANK1, HAS3, CALCR, PIK3CA, ZFAND5, DORIP1, MTF2, ATCAY, MED1, TBX5, SUSD6, GTF2H1, KCTD17, ACTG1, KLF11, SLC23A3, SPTY2D1, LANCL1, TMEM132B, E2F7, SHANK3, TMOD1, BCR, NUP50, CDK6, CHST3, SDC1, TNRC6B, ARNT, TBL1X, TIAM1, CELF2, IGDCC4, E2F3

Column: 1471-2164-15-47-S6.xls-miR-23a-Target_gene
Genes (719): PNMA8A, TJP2, THAP12, VRK3, CASP7, APAF1, CLK3, STX12, GLB1L3, PTAR1, DEPDC1, PKNOX1, FLNB, SYNPO2, FZD5, CRLF3, PPP1R16B, OLA1, ADGRL2, NPR3, HIVEP2, MAP4, KHNYN, CHST3, PROK2, NLGN4Y, GRK2, BAZ2B, TEAD1, WBP4, PRDM10, RNF43, CFL2, SWT1, IL17RD, PCDHA1, ESRRG, FBXL14, LPAR1, PPP2R3A, KPNA1, USP6NL, CHST10, NLK, TGFBR3, ZNF138, ABL2, ACVR2B, ATP11B, HOXD10, RAP2B, ZBTB34, SNX27, PCDHAC2, NDRG4, ZDBF2, PTP4A2, CNN2, IGSF8, HTR2C, GLCE, SYS1, BICD2, ATXN7L3, MIA2, VDR, LIMK2, HELZ, NIN, ZC3H12B, ADAMTS6, ACVR1C, TBC1D12, SEC14L1, GCNT2, RRP15, TMOD1, CXCL12, SLC71A1, ELOVL3, SATB2, MOGS, ZNF793, EPG5, PURB, RUNX1T1, TRRAP, AMER1, PAK6, EGLN2, CCND1, SFRP4, PPM1K, ATP11C, FAM234B, DACH1, CEP20, FOXK1, WASF3, PPP2R5E, CRTAP, STK32A, TMCC3, SLC38A1, COL4A1, PDCD4, CIPC, EPN2, TRMT5, B3GALT2, HAS2, HOXB4, ZNF420, GPC4, PKIA, DNAJC12, PNRC1, ADGRG2, PNMA2, ANKRD52, KPNA3, MAML1, IRF1, CCDC82, QSER1, FOXD2, SH3BGR, ZCCHC2, M6PR, MAGI1, CPSF4, MSL2, SYNGAP1, TENT5A, SOX11, SLC1A3, CD163, PRDX3, CILK1, KCNK5, RAPGEF2, CHD7, ZBTB44, SHB, ZIC1, MAGEB2, PGR, RBM12B, CAMSAP2, DYRK1A, PCLO, MON2, MTF1, FNIP1, CEBPA, FUT9, RBPMS2, USP46, SYT4, FBN1, WNK1, YES1, HNRNPU, PCDHA7, PDE4B, NAA50, TLN2, ZNF839, ELOVL2, NUFIP2, HMGB2, CTNNBIP1, EBF1, CLDN12, CBFA2T3, PHF19, SESN2, NAA15, MSMO1, RETREG3, OSBPL8, PDPK1, ZNF655, STX17, PDIA6, LRP5, ELF2, BCL9L, DMBX1, SLC25A36, ENC1, PPP1R13B, HOXA11, TXNRD1, PXDN, PTPRB, SSH2, PARD6G, MTM1, IHH, SNX22, PCDHA6, PAX9, FBN2, EBF3, SIX4, DLD, JAM3, TNPO1, FUT4, NKX2-1, FGF2, GPRC5B, ASF1A, RCN1, MIER1, RAP1B, S100PBP, RTF1, TENT5D, UBAP2, FRAT2, CTTNBP2NL, IGDCC3, HSPA12A, TRIM63, AUTS2, HDAC7, KBTBD8, ST7L, MYH2, TENM4, SDCBP, DIP2C, MET, DLG1, STAT5B, CCM2, ZNF423, TSPAN12, TMEM131L, CDC23, MCM3AP, ZC3H12C, TBC1D9, TMPO, CSNK1G3, CAPZA2, FAS, CREBBP, ADNP, SAFB2, XYLT1, ARHGAP27, PRDM1, ADCY1, MAP3K3, SPRING1, PRKCE, SLC7A1, TNKS2, MEF2C, LPP, KDM4A, NEFL, SPOCK1, LHX4, ADAM19, ZFP14, ADGRG6, ZNF395, ARNT2, SEMA4B, PHF21B, PPP3CA, SFXN5, EGR3, ANXA2, MYCT1, CGGBP1, ARPP19, ATP6V1E1, CS, KLHL5, HIPK2, ASB15, NCOA1, PPARGC1A, DLX1, SRGAP3, MRC1, LONRF2, SYNJ1, WASL, KLHL28, BMPR1B, ITGAL, ELOA, SMARCC1, NDST1, GCFC2, N4BP1, SPCS2, LRCH2, IRF2, CHL1, MAT2A, TENM1, WIPF2, RUNX2, PWWP2A, FYB2, USP30, SLC1A1, TENT4B, CSNK2A2, MTMR10, ARHGEF5, DHX15, DAB2IP, ARHGEF6, ZFHX4, MVB12B, PHACTR2, IPO5, KMT5A, PCDHA8, SMAD5, TOX, DMXL1, MIMS2, EXOC5, ZIC4, IPPK, DCBLD2, C3orf52, ERLIN2, CYBRD1, CTCF, PRP4K, CLASP2, NUAK1, SGCD, ABRAXAS2, FOXO4, OTP, FOXL2, PDGFA, ABCA1, RREB1, PAK2, USP31, TMED5, ZMYM2, EML4, CHUK, ZNF579, SPIN1, ZNF292, CSNK1G1, KHSRP, TIGIT, VAPA, SLC39A10, ACTN2, ACO1, CAMTA1, SHROOM2, ZNRF3, MDFIC, CIB2, TFPI2, LMOD3, MEIS1, KCNIP4, ANKRD50, PBRM1, PICALM, N4BP2L1, SPSB4, ZEB1, CCNL2, TNRC6A, ROBO2, ZNF274, PJA1, JAZF1, G3BP2, SEH1L, RBM25, SPTSSB, NEDD4L, JARID2, GABRB3, TOP1, NFIX, JADE1, RUNX1, DLGAP2, FOXP2, COL4A4, MARCKS, SEC23IP, DNAJC6, FMR1, ACSS3, DUSP5, LRAT, ETV1, ANKHD1, GREM2, TSHZ3, RAB8B, ZBTB2, CAPN6, HMGN2, CHSY3, RAB35, PCDHAC1, UBA6, ESRP1, CAPRIN1, JADE3, PRDM2, FRAT1, PCDHA3, MCFD2, NFIB, TNFAIP6, SAFB, PCDHA12, PRTG, PGRMC2, LASP1, RUFY2, CPEB2, CPLANE1, EOGT, UBE2R2, PAQR9, PCDH19, MAP3K1, FRA10AC1, INTS6, EEA1, RAI14, PKP4, NCOA6, NRGN, NEMP1, SNX30, NEGR1, AMBRA1, SAMD12, PCDHA2, HNRNPH3, CHST7, ETNK1, MAB21L2, ATRN, ADRA2A, ZHX1, GNG2, TMEM38B, WDR36, RRAS2, EPAS1, PCDHA4, CBFA2T2, LIN28B, DYRK2, TMEM109, ZNF287, PCDHA10, MAP3K20, PTGER4, ARHGAP20, CUL3, PDXDC1, IL21R, ARID3B, SLC16A2, ASAP1, NDFIP2, NEDD4, PCDHA11, ELF4, MAGOHB, GABRB2, QKI, IRS2, NRXN3, MTSS1, TRDMT1, PIK3R3, CCNG1, PLAU, WHAMM, DCP2, ZC4H2, PARD6B, TTC7B, KDM7A, INPP5A, SMS, VCP, DNM3, DOCK3, PPP4R3B, HIC1, RBL2, LRIG1, UBE2D3, TRPS1, TJP1, LIPH, ZFHX3, CRISPLD1, C6orf62, ZFP2, POM121C, STK35, HOXB5, GALNT12, SH3PXD2A, SFRP1, RAP1A, LYPLA1, SETX, SATB1, MITF, PCDHA5, MYO5C, AEBP2, REPS2, PPP1R12A, PPIF, CLCN3, ASXL1, PIP4K2B, VTI1B, HS6ST3, MAF, FBXO33, SH2B3, KLF3, ICMT, MYO6, OTUB1, RPIA, SLC16A6, RCOR1, TRIOBP, GREM1, PITPNA, RBM47, BLOC1S5, SOS1, SLC36A2, ARSB, CCNH, LMAN2, EPHB2, BNIP2, MAPRE1, PTGFR, SLC25A53, SS18L1, SIRPA, PALS1, CDK5R1, SLC4A4, CPEB4, SCN2A, TLK1, KCNK3, MRC2, IYD, CNR1, TGFBR2, PFKFB4, PRMT6, TUSC2, HS6ST2, GCC1, NUP50, SS18L2, FOSB, RCHY1, DENND1B, HEXIM1, NAP1L1, KITLG, ELL2, CCK, INTU, PCDHA13, WNK3, TMEM64, CACNA2D3, GGNBP2, TOX3, MYH1, THAP2, TNFAIP3, TRIB1, REEP1, TIPRL, PRRC2B, CEP63, SMC5, PLEKHH2, ISM1, THRB, FKBP5, PLPBP, LRRC4, GPBP1, USP5, SGK1, BORA, CALCR, TMEM170B, YWHAG, ALDH1A2, ZC3H6, CA2, RALYL, IPCEF1, MARCKSL1, AKAP12, CASD1, C8orf58, ORMDL1, MACF1, HMGA2, NKX3-2, PLCXD3, HNF4G, MAPK1IP1L, MKX, EPS15, SPRY2, PRRG1, TMEM263, CEMIP2, HOOK2, BLCAP, CPD, TAB3, VGLL3, PNRC2, MDFI, IL12B, ISCA2, MSI1, CCL7, MAP7, LAMP1, MAP3K5, NLGN4X, NUAK2, TNRC6B, PTEN, MFHAS1, ZNF518A, EIF4EBP2, MEX3C, SLC7A6OS, WWC2, FAXDC2, CTSC, PIKFYVE, HOXA3, SLC12A2, BNC2, ATXN1, GLS, PLAGL1, BTAF1, FZD7, CACUL1, ZNF280C, CPM, MAP7D1, EDARADD, FAM222B, LIN54, XTBD1, SETD2, HSP90B1, JCAD, JAK1, PTPN11, IPO8, ZNF654, BRWD1, ERBB4, SEC24A, FZD4, ADRA2B, CEP350, CCDC6, CCSAP, KPNA4, NAP1L5, NDUFA3, LANCL1, C2orf69, RAD23B, OBI1, BACH2, MEIS2, SEMA6D, LHFPL2, SLC6A14, TSPYL4, GOLPH3L, HOXC11

Column: 1471-2164-15-47-S6.xls-30a-Target_gene
Genes (265): DLL4, ENAH, MAP3K5, SUV39H2, STIM2, LYSMD3, IL1RAPL2, KIAA1549, YPEL2, PLXNA1, CALD1, SLC25A34, IP6K3, NUAK1, GLI2, MAP3K12, ERMAP, OVOL2, DDIT4, GLDC, RASGEF1A, ADRB2, KLHL28, SNX33, SOCS3, POGLUT1, FGD6, FAM13A, DNAJC13, FUCA1, STOX2, SNX6, SLC38A2, MYBL2, UBAC1, JPH4, ZFC3H1, SNAI1, LRFN2, ITSN1, GNG10, GALNT3, MAST3, RTN4R, ZDHHC21, YWHAZ, CILK1, BCL11A, PLCG1, MOV10, PKNOX2, IGF1, NEK4, SACS, COL13A1, SIDT2, THBS2, NRIP1, STK39, TBC1D2B, EML4, ADO, PTPDC1, CHD7, ESRRG, CLRN1, BEND4, NSG1, NEDD4, PDCL, RAPGEF2, RAB23, PHACTR2, BACH1, TNXB, ADAM19, CEP41, ADRA2B, B3GAT1, ABHD2, USP47, FOXD1, IGF2R, CMTM4, NRK, RASL12, KIF21B, SLC7A10, CTHRC1, PITX1, AZIN1, FAM13C, SLC38A7, SOCS1, IL1A, NALF1, CAMK2D, CARF, EPHB2, NID1, ZEB2, ATG5, VASH1, ARID5B, SATB1, RAP2C, MAP4K4, ARL10, NAGPA, DMD, ACAP2, NEDD4L, CACHD1, GCLC, ARHGEF3, ADAMTS9, DEXI, CRACDL, TIMP3, FANCF, FXR1, UCP3, MAN1B1, SLC6A9, FBXL20, ADRB1, AP2A1, SOX4, ZCCHC10, ITGB3, TBC1D15, GRHL1, VCF1, EPN2, PXK, SYN2, CALU, HERC3, SGK3, TPRG1L, NKX2-2, HIVEP1, CDCA7, ZDHHC17, PAG1, CERS6, FHIP2A, ZBTB11, ATP8B1, ATRN, ZNF644, INSIG2, ALPK3, GAN, CSAD, CRKL, IDH1, ARHGAP26, GRK6, NAV3, ZBTB6, USP48, GZF1, MECP2, PAAF1, ELFN2, HOXA11, PICALM, QKI, PPID, FAM43A, PAWR, SLC6A3, SLC9A8, PCGF3, ZBTB7A, OSTM1, EAF1, CLCF1, CACNA1C, RAP2B, ABCC9, ATOSA, SNTB2, CCDC120, PLAGL2, TET1, CAMKK2, ZNRF1, MBOAT1, CSNK1G1, BNC1, SORCS3, CLOCK, CARS1, MTA1, TAF4B, NAV1, PSMD7, DDX46, ADAM22, SGCB, SRSF7, VPS26B, STXBP1, DPY19L3, CALCR, SLC9A4, FRZB, VAV2, UBE2O, SMAP1, ZNF706, BAZ2B, MXRA5, GIGYF2, UBE2K, ABI3BP, DCP1A, GOLGA4, SLC12A6, COL9A3, VAPA, MIDEAS, NFYB, TMEM121, ATXN1, HEPHL1, UNC5D, MAGI2, GRM5, SENP5, PTPRK, MEIS2, SEMA6D, CHFR, SMAD2, NR2F2, STX2, FAM131B, AFAP1L2, THAP12, SOX13, ARID3A, AFF4, NAA25, RFFL, AVL9, RAP1B, SLC7A6, CCDC43, PDP2, SMARCD2, PSMD9, BECN1, FNIP2, OXR1, KDM3A, PPIP5K2, PGM2L1, ZFAND5, RAI14, LYN, TMEM170B, FUT4

Column: 1471-2164-15-47-S6.xls-miR-99a-Target_gene
Genes (24): ADCY1, FZD8, ICMT, CYP26B1, PPP1CB, FGFR3, THAP2, PPP3CA, CEP85, MTMR3, MBNL1, TTC39A, PI15, KBTBD8, GRHL1, ZBTB7A, HOXA1, SLC44A1, HS3ST3B1, RAVER2, BAZ2A, DESI2, CLDN11, PPFIA3

Column: 1471-2164-15-47-S6.xls-ssc-miR-F3-S29-Target_gene
Genes (101): UACA, ARHGAP26, ANO6, SYT11, CCNJ, CALM1, MYLK2, ABHD2, PDE11A, PIK3AP1, VEZF1, APBB2, AKAP4, GJC1, MTMR9, ANO2, VASH1, DGAT2L6, ENTPD1, KIF6, PM20D2, PDE4DIP, PLPPR4, CA7, PHC3, MYO5B, SSR3, DIXDC1, HNRNPU, CANX, ALKBH5, RAB3IP, RFX1, FBXO48, HSPD1, DISC1, RIMKLA, TMC5, PRP4K, ZNF579, TMEM217, SLC6A1, PPP2R2A, PPP1R12A, EIF4B, YBX1, TNFSF12-TNFSF13, ZBTB1, CNOT4, ANTXR2, DICER1, LRRC41, COL5A2, PCF11, HAS3, SLC30A7, RABEP1, PPP1CB, BAZ2A, TTBK1, PEG10, WSCD2, SHC4, KRT6A, GAPDH, KCNA1, ARHGAP20, TMED10, SH3TC2, SLC23A2, CNTFR, BDH2, AASDHPPT, ATP8A1, CLOCK, POFUT1, PRELP, RAD50, ZC2HC1C, BTG1, SH2B3, TNFSF13, SI, CLCN5, FBP1, GABRE, HNF1B, GOLGA4, SUZ12, RAB22A, YKT6, IYD, NOVA1, OSBP, NOL11, FAM168B, PELI2, SGCD, CDC42SE1, PLSCR3, MAP4K4

Column: 1471-2164-15-47-S6.xls-ssc-miR-31-Target_gene
Genes (231): PTGFRN, TLN2, RSBN1, CREG1, YWHAE, ELAVL2, SNTB2, SGMS1, ARRDC3, CEBPA, CRACD, RBM12, ENAH, NCK2, ISL1, PPP1R12B, PABIR1, JAZF1, EHBP1, PKN2, EFNB1, SERTAD2, BAHD1, RAPH1, HIF1AN, LRRC31, MTFR1, ZSCAN25, E2F2, HELZ, TRMT1L, PC, BAP1, VAMP4, VAV3, CLASP2, FAM120C, RIMS3, KLF3, DOCK1, KANSL1L, OXSR1, HOMER1, RASA1, VAPB, GATAD2B, RNF144A, INSC, PPP1R9A, EIF5, RDX, STARD13, TM9SF3, SALL2, KANK1, TMEM168, FAM135B, AK2, SLC43A2, JCAD, MLXIP, CNP, ZFP30, COL5A1, NFAT5, STX12, SS18L1, GRB10, SNX1, FNDC5, ZBTB34, PPP6C, UCN2, ZFHX4, CALCR, CTNND2, PHF8, KRT80, SYDE2, ABLIM1, ADCY6, KDELR2, SLC5A3, BICRA, APBB2, RHBDL3, RTL9, ANKFY1, SPRY4, WNK1, PRSS8, EIF5A2, SH2D1A, TMEM43, RBM8A, KLF13, PPP3CA, FZD4, FAM53B, SRC, SINHCAF, PEX5, NDRG3, CDIP1, ARID1A, TNS1, TEX261, CAMK2D, SIRAL2, LATS2, PDPR, PPP2R2A, ALKBH1, STAU2, TACC1, FGF7, SCN9A, KSR2, UBN1, TACC2, VPS39, ZFP36L1, SLC6A6, KHDRBS3, SYT6, VPS26B, UACA, PLXNA2, SLC17A8, FXR1, SRGAP3, SERF2, PDZD4, PLXNA4, TNRC6B, SLC1A2, SOX11, DPY19L3, SATB2, ANKRD52, KCTD21, DMD, UBE2K, ZC3H6, COPS2, NR5A2, SLC2A4, YLPM1, WDR5, KIF1B, FZD3, TTBK1, BACH2, SLC24A3, SSH1, GSTCD, CORO7, CTIF, CCNJ, CRYBG3, USF3, STX3, SLC16A2, AHCYL1, EMP1, NUFIP2, PAX9, EBF3, RGS4, ZC3H12C, IKZF1, CHMP7, FEM1C, TTC23, TMPRSS11F, TESK2, DCBLD2, DICER1, LMAN2, CSMD1, KIAA1549L, MINAR1, PRKCE, GCLM, ST3GAL2, MAP4K5, ATP8A1, VWA3A, DGCR8, RAB27A, MAP3K14, CD28, SPOPL, CBL, SUPT16H, VEZT, GRIK3, RNF183, XKR6, ZDHHC18, RHOBTB1, MBOAT2, PHF21B, MYO19, TFRC, VGLL3, OTUD3, OSBP2, STK40, SEPHS1, GNA13, PHC3, SNN, MYO1D, CACNB2, RAB6B, NUMB, IL34, SLC71A1, TMEM145, ARHGEF15, ELAVL1, PDE4D, NXF1, PIK3C2A, MAP3K1, TMED10, TENM4, GXYLT1, IQSEC2, AMOTL1

Column: 1471-2164-15-47-S6.xls-miR-129-Target_gene
Genes (344): SLC25A25, DDX3X, ZNF704, HOXC13, MTCH2, AGO3, NR3C2, KCMF1, PBX3, JPH3, SSH2, RIMS2, AMMECR1, MTMR3, NFIB, SGMS1, DLX2, MIMS2, RGS19, DUSP10, BANP, DCX, ZBTB10, MINAR1, E2F7, TMEM97, NFIX, CSTF2T, LRRC4C, ZNF516, MED14, MYT1L, TAOK3, CALM1, INSIG2, TSHZ1, GRM4, EXOC5, SLBP, ZNF608, ZDHHC23, TRPS1, ADGRL3, HIPK1, CELF4, ZNF706, KPNA6, OTUD7B, RBFOX2, EP300, CCDC88A, CACNA1A, EBF1, CSMD2, PLEKHH3, ZBTB34, AMOTL2, PLCG1, UBR1, DOCK3, IGF1, CHD7, MECP2, ASH1L, MYRIP, CDH2, MAPK1, ISL1, MAML3, KLHL32, PABPC1, PCYOX1, VCP, DAB2IP, INTS6, TMEM121B, BPTF, DMRTA2, TIPARP, GLCCI1, EI24, YWHAB, KIF26A, ETV6, SMARCC1, FRS2, ATRN, TNRC6B, NSFL1C, WDFY3, UNK, MINDY2, PHF21B, RYR2, PSD3, PLXNA4, ELAVL3, SBK1, U2SURP, CMIP, GPR135, UBE2R2, VGLL3, KLHL28, ETV1, CLTC, MFAP3L, ETS1, INHBB, ABHD2, APC, PTPN11, CCDC43, STAT5B, AMMECR1L, GRIA4, ZBTB5, TNPO1, GLYR1, GNAZ, CHMP2B, TCF20, CAMTA1, ZBTB18, HMGB1, BRWD1, NR4A2, ARHGEF9, MAP6, MEX3A, FNIP1, ZNF618, GLIS3, TOE1, FOXN3, HBS1L, ZNF395, NIPBL, AMD1, HDGF, KDSR, ESRRG, EIF4G3, ARK2C, ZFX, RBFOX3, RUNX1T1, DNAJC13, TRIM9, PAK5, ZMAT2, GHR, ZNF292, CSMD1, SEMA6A, CKAP4, ASB8, TENM4, LMNA, OPCML, TENT4B, CAMK4, FAXC, GFRA2, ARL5A, RBMS3, DORIP1, JDP2, BCL11B, USP47, PHF21A, CELF2, ZNF281, NPEPPS, CAMK2N1, ZMYM3, HDAC2, NRXN2, SNX27, CACNA1C, P4HA2, EPHB1, ITSN1, PAX6, TSPYL4, FAM135B, FGFBP3, BAHCC1, RPS6KB1, SOX4, MGLL, GRHL3, RCOR1, TOB2, UNC13A, PRPF40A, UBA6, KDM2A, CASZ1, CACNG2, KLF13, PLEKHO1, XKR6, CHRNA3, DMD, FMR1, SYT7, RAB3IP, RPIA, VPS36, MAFG, ZNF280C, ZNF385A, DDX6, ATP8B2, RERE, CBX6, MAN1A1, SLIT3, CDKN1C, CDK5R1, USP15, CACNB4, MTF1, CDH8, SMCHD1, ETV5, PMEPA1, DLGAP2, SEC61A1, ZNRF1, PIEZO2, GLUL, OXR1, HNRNPA3, PTAR1, MAPRE1, LARP1, ACTN1, FAT3, CIB2, UBASH3B, FNDC3B, PAX2, SLC7A1, CTDSPL2, FOXP4, IQCE, PELI2, CBX4, NUDT10, LDB3, ARRDC3, IGSF3, USF3, RBMS1, OLIG2, MLLT6, PKNOX1, HOXC10, BTBD9, BNC2, RUNX1, FIGN, CTBP2, ADGRL1, CACNB1, VANGL1, ZNF410, CBX7, OVOL1, RPGRIP1L, NALF2, NR2C2, NUFIP2, TOX, HNRNPA1, CPM, SP8, EPHA8, KANK4, NCOA1, HIC2, CNBP, BMPR2, CTNNA2, GALNT1, KCNH8, LSM12, FBXW7, HARS1, RHOBTB2, SCML4, DNAJB5, RICTOR, MED12L, BCLAF3, TMX3, SUN2, COL1A1, CACNA2D2, OLA1, TRIO, PITPNA, DNAJC27, GSE1, PHF20, NRN1, NEUROD2, TERF2, TGIF2, ZFP36L2, PCDH17, PTER, ATP2B4, SOX11, FNDC5, ARNT, ZFP36L1, MEIS1, CREBZF, GPRIN3, TCF4, ESR1, KAT6B, XPO7, PDIK1L, SLC7A10, ACVR1C, ZFHX4, PTP4A1, CACYBP, BACH2, AFF3, STK40, TET1, FHIP2A, GABBR2, MED26, WNT5A, JPH4, GNA12, CDC42EP3, DLC1

Column: 1471-2164-15-47-S6.xls-miR-143-Target_gene
Genes (257): AMOTL1, UNC5A, NUAK2, ESRRG, MAF, SCAMP4, PPM1E, SLCO2A1, SIX4, PAN3, NPR3, TSC22D3, BCORL1, LARP1, DLG3, AP3M1, GNS, AGPAT1, ITGB8, RMND5A, EPB41, CACNA1C, PLAU, VAPB, MARCKS, SH3PXD2A, ELK4, TOB2, NRSN2, TMEM121, SLC38A2, DTNB, MOGS, IL1RAP, GARIN1B, BBC3, PGK1, BCL2, STRN3, HIPK2, FAM111A, MEDAG, TMEM132B, RTL9, CRLF3, DAPK1, HK2, RALGPS1, ATP11C, SPRY3, STXBP1, NFIC, KRAS, ITM2B, MYO6, MSL1, KCNC1, KCND1, GIGYF2, LIMK2, NFATC1, CPD, USP46, ZBTB44, MAP3K7, MAPK7, PCMT1, TCF20, MYBL2, KLC2, DCAKD, CNNM3, COL5A1, ENSA, SOBP, CSNK1G3, DOCK2, MEGF9, ST8SIA4, TMEM185A, KLF13, PC, NEURL1, LIFR, USP45, SMARCD2, TUB, ZHX3, SLC35A4, LBH, PTBP3, AKAP13, ABCC4, ITGA6, CACNA1A, ABHD2, IGFBP5, TENT4B, KCNH8, CBL, TRAPPC8, ADD3, NRSN1, STMN3, GCNT1, KLF5, ATG2B, RAB11FIP1, SLC39A10, NOVA1, BRD2, SLU7, TLK2, ZNF583, SVEP1, FNDC3B, SELENOI, CNNM1, MBOAT2, MRTFB, KAT7, DIP2B, HTR2C, KCMF1, SLC30A8, OTUD4, SINHCAF, TMEM127, LARP4, FXYD3, LPAR2, FOSL2, MAPK1, ABL2, ARK2C, MLLT3, IGF1R, TARDBP, TET1, CREB5, ANKRD12, LASP1, ATP10B, SLC7A11, WWC3, GLI3, FRS2, CHST10, TNP1, CALM1, WSCD1, CPEB2, BBS9, ZDHHC2, PSME4, HDAC7, FBXO46, SLC25A15, GPR180, NECAP1, SLC22A3, M6PR, ASH1L, AMMECR1, RICTOR, ETV6, EPG5, PATJ, NEXMIF, KIF3B, ARID3B, XK, CREBZF, GRHL2, ARHGAP26, XPO5, SMAD3, ZNF182, PTPN11, GID8, SSH2, LMO4, CTNND1, LIMK1, EPM2AIP1, ERBB3, AKAP6, ZNF275, MYO3A, SMNDC1, PRPF19, GDF10, AHCYL1, TAOK2, DDAH1, UBE2E3, TMEM41B, FAM117A, PRKCE, TRAM2, SIDT1, TXLNB, ATP10A, PSD3, UPF1, EFS, PTGS2, REEP3, FNDC5, PPP2R3A, PHF6, PDIA6, ZNF148, ZC4H2, UBE2E1, SLC16A2, ARL15, FGD6, SCN2B, RAB7A, ZSCAN20, MIX23, STAC, AFF1, SERPINE1, CACHD1, RBM24, TSHR, SCAF8, PLAGL2, FAR1, SLC25A25, VASH1, TANC2, PDGFRA, COL5A2, ALS2, ATP6V1A, COL1A1, YIF1B, FGF1, PLEKHO2, ZNF618, ASAP3, NSD2, TRPS1, TM2D2, CRELD1, MIPOL1, USP54, DDX6, SLC39A11, RARG, SVIL, GXYLT1, MCF2, GABARAPL1
